Paper: PMC8865272
Gene lists read by software from the paper's tables and supplementary files (Rummagene). Names were converted to human gene symbols, whatever the organism studied; row order is not kept.

Column: KEPI_A_1878723_SM2535.xlsx-ST2_MDMRs_for_functional_assays-Unnamed_8
Caption: Supplemental Material  Click here for additional data file
Genes (5): CDKN2A, HORMAD2, MIPEP, NFATC2, PIEZO2
